Paper: PMC12313991
Source: Rummagene, which extracts columns of genes from supplementary tables. Genes are given as human symbols even where the study used another organism, and not in the table's order.

Column: 41408_2025_1339_MOESM1_ESM.docx-0-Variable_label; 41408_2025_1339_MOESM1_ESM.docx-2-Variable; 41408_2025_1339_MOESM1_ESM.docx-3-Variable; 41408_2025_1339_MOESM1_ESM.docx-4-Variable
Genes (54): ZRSR2 CSF3R GATA2 WT1 SMC3 KMT2A CALR PDGFRA SETBP1 KRAS CDKN2A TP53 U2AF1 IKZF1 CBLC STAG2 BCORL1 SF3B1 JAK2 MPL KIT PHF6 RAD21 JAK3 SRSF2 ATRX PTEN IDH2 GNAS KDM6A CBL ABL1 MYD88 FLT3 IDH1 GATA1 DNMT3A HRAS BRAF PTPN11 CUX1 NPM1 FBXW7 EZH2 TET2 ETV6 CEBPA CBLB ASXL1 NOTCH1 RUNX1 SMC1A NRAS BCOR
